Source: Rummagene, which extracts columns of genes from supplementary tables. Genes are given as human symbols even where the study used another organism, and not in the table's order.

Genes (2097): A4GALT, A4GNT, AAK1, ABCA12, ABCA3, ABCA7, ABCC1, ABCC4, ABCG1, ABHD17C, ABI2, ABLIM2, ABO, ABR, ACAN, ACE, ACER3, ACHE, ACKR1, ACKR3, ACOT11, ACP3, ACSBG1, ACTA2, ACTC1, ACTN1, ACTR3, ADAM12, ADAM22, ADAM23, ADAM32, ADAM33, ADAM9, ADAMTS10, ADAMTS12, ADAMTS14, ADAMTS15, ADAMTS18, ADAMTS3, ADAMTS4, ADAMTS5, ADAMTS9, ADAMTSL1, ADAP1, ADARB1, ADCY3, ADCYAP1R1, ADD1, ADGRA2, ADGRB1, ADGRB2, ADGRF4, ADGRG1, ADGRG2, ADGRG3, ADGRG5, ADGRL1, ADGRL3, ADORA1, ADORA2B, ADRA2A, AFAP1, AFAP1L1, AFAP1L2, AFF3, AFTPH, AGR2, AGRN, AGTPBP1, AHDC1, AHNAK2, AHRR, AIF1L, AK5, AK8, AKAP10, AKR1E2, AKT3, ALDH3B1, ALDH3B2, ALOX15, ALOX15B, ALPK3, AMD1, AMPH, AMZ1, ANGPT1, ANGPT4, ANKDD1A, ANKDD1B, ANKRD1, ANKRD13A, ANKRD13D, ANKRD18A, ANKRD18B, ANKRD33B, ANKRD6, ANO2, ANO4, ANO9, ANOS1, ANTXR1, ANXA13, ANXA3, ANXA4, ANXA8, ANXA8L1, AP1G2, AP3B2, AP3M2, AP5B1, APBA2, APCDD1, APCDD1L, APH1B, APLP1, APOD, AQP1, ARAP3, ARC, ARF3, ARF4, ARHGAP1, ARHGAP22, ARHGAP23, ARHGAP28, ARHGAP31, ARHGAP40, ARHGAP44, ARHGAP6, ARHGAP8, ARHGEF10, ARHGEF16, ARHGEF17, ARHGEF25, ARHGEF35, ARHGEF38, ARHGEF4, ARHGEF5, ARL10, ARL14, ARMC9, ARMCX2, ARMCX3, ARMCX4, ARMCX6, ARNT2, ARRDC2, ARSI, ARSJ, ASAP1, ASNS, ASPNAT, ATG9B, ATL1, ATN1, ATP10A, ATP10B, ATP10D, ATP13A2, ATP1B3, ATP2B4, ATP2C2, ATP6AP2, ATP6V1B1, ATP6V1G2, ATP8A2, ATP8B2, ATP8B3, AZIN2, B3GALNT1, B3GALT5, B3GNT3, B3GNT5, B3GNT8, B3GNT9, B4GALNT3, B4GALNT4, B4GALT5, BACE2, BAG3, BAHCC1, BARX2, BAZ1A, BBS12, BBS7, BCAR1, BCAR3, BCL11A, BCL2L15, BDKRB1, BDKRB2, BDNF, BEAN1, BEGAIN, BEND5, BEND6, BEST1, BEX4, BHLHE41, BICC1, BICD1, BICD2, BICDL2, BMAL2, BMP2, BMP7, BMP8B, BNC1, BNC2, BNIP5, BOC, BPIFB1, BRD3OS, BRSK2, BSPRY, BTC, C10orf90, C14orf132, C16orf89, C1GALT1C1L, C1QTNF2, C1orf116, C1orf198, C1orf210, C2CD2, C2CD4A, C2CD4C, C2orf15, C3orf52, C3orf80, C5AR2, C6orf132, C6orf141, C8orf88, C9orf57, CA12, CA8, CA9, CABP1, CACHD1, CACNA1A, CACNA1C, CACNA1D, CACNA1F, CACNA1G, CACNA1H, CACNA1S, CACNA2D1, CACNA2D2, CACNB1, CACNB3, CACUL1, CADM4, CADPS, CALB1, CALB2, CALHM2, CALHM5, CALU, CAMK1G, CAMKK1, CAPN1, CAPN13, CAPN2, CAPN6, CAPZA2, CARD14, CARD8, CARMIL1, CARNS1, CASQ1, CATSPERB, CATSPERT, CAV1, CAV2, CAVIN1, CAVIN3, CBARP, CBFB, CBLB, CBX6, CC2D2A, CCDC102A, CCDC148, CCDC149, CCDC30, CCDC32, CCDC6, CCDC74A, CCDC74B, CCDC78, CCDC80, CCDC9B, CCL11, CCL26, CCL28, CCN3, CCN4, CCNG2, CCNJ, CCNJL, CCSER1, CCZ1, CCZ1B, CD177, CD24, CD276, CD47, CD58, CD59, CDC20B, CDC42BPG, CDC42EP3, CDC42EP5, CDCP1, CDH17, CDH26, CDH3, CDH6, CDK20, CDK2AP1, CDKL1, CDKN1C, CDR2, CDR2L, CDS1, CDX1, CDYL2, CEACAM5, CEACAM7, CELSR1, CEMIP, CEND1, CEP112, CEP126, CEP15, CEP170B, CERCAM, CERS6, CFAP221, CFAP90, CHD3, CHMP3, CHRNA1, CHRNA3, CHST1, CHST10, CHST14, CHST3, CHST6, CHST8, CHSY1, CILP2, CIMAP3, CKMT2, CLCF1, CLDN4, CLDN7, CLEC11A, CLIC5, CLIP2, CLIP3, CLMB, CLSTN1, CMIP, CMKLR2, CMTM4, CNGB1, CNKSR1, CNN1, CNRIP1, CNTN1, CNTN2, COL10A1, COL11A1, COL11A2, COL12A1, COL13A1, COL16A1, COL17A1, COL1A1, COL1A2, COL21A1, COL22A1, COL23A1, COL28A1, COL3A1, COL4A3, COL4A5, COL4A6, COL5A1, COL5A2, COL6A1, COL6A2, COL6A3, COL8A1, COL8A2, COL9A1, COL9A2, COLGALT2, COLQ, COMP, CORO1C, CORO2B, CORO6, CPA4, CPE, CPEB1, CPNE2, CPNE7, CPT1C, CPZ, CRABP2, CRACD, CRACDL, CRACR2A, CRACR2B, CRB2, CREB3L1, CREB5, CRIM1, CRIP2, CRISP3, CRISPLD1, CRLF1, CRLF2, CRMP1, CRTC3, CRYAB, CSGALNACT1, CSMD2, CSRNP2, CST2, CST5, CTBP2, CTHRC1, CTNND2, CTSE, CTSK, CTTNBP2NL, CTXN1, CUBN, CXCL1, CXCL3, CXCL5, CXCL8, CXorf38, CYB561, CYFIP1, CYP1B1, CYP26B1, CYP4B1, CYSLTR2, CYTH3, CYTL1, DAB2IP, DAGLA, DBN1, DBNDD2, DCDC2, DCHS1, DCHS2, DCLK2, DCX, DDIT4, DDIT4L, DDR1, DDR2, DDX43, DEGS2, DGKB, DGKH, DGKI, DGKZ, DIO2, DIPK1C, DIRAS1, DIRAS2, DISP3, DKK2, DKK3, DLG3, DLG4, DLGAP1, DLL1, DLX3, DLX4, DMBX1, DMKN, DMPK, DMTN, DNAAF11, DNAAF3, DNAAF9, DNAH10, DNAH7, DNAJA4, DNAJB5, DNAJC18, DNAL1, DNER, DNM1, DNM3, DOC2A, DOC2B, DOCK6, DOK5, DOK7, DPP10, DPY19L2, DPY19L3, DPYSL2, DPYSL3, DPYSL4, DRC11, DRC2, DRC9, DSC3, DSCAML1, DSG2, DSG3, DSTN, DTX3, DUOX2, DUOXA1, DUOXA2, DUSP18, DUSP26, DUSP7, DUSP8, DYNC2H1, DYRK3, DZIP1, DZIP1L, EBF3, ECEL1, EDA, EDA2R, EDIL3, EDNRA, EEF1A2, EEIG2, EFEMP1, EFHB, EFNA5, EFNB1, EFR3B, EFS, EGFL6, EGFLAM, EGLN3, EHD2, EHD4, EHF, EIF5A2, ELAPOR1, ELAPOR2, ELF4, ELK3, ELMO3, ELOVL4, ELOVL7, EMID1, EMILIN3, EN2, ENO2, ENPP2, ENPP5, ENTPD3, ENTREP1, ENTREP2, EOGT, EPB41L1, EPCAM, EPHA10, EPHA6, EPHB3, EPHB6, EPHX3, EPN3, EPS8L1, EREG, ERFL, ERI1, ERICH5, ERO1A, ERP27, ESRP1, ESYT3, EVC, EVC2, EXOC1, EXOC6B, EXTL1, EYS, F2R, F2RL1, F2RL3, FA2H, FAIM, FAM117B, FAM124B, FAM131C, FAM135B, FAM153A, FAM162B, FAM163A, FAM167A, FAM171A1, FAM171A2, FAM171B, FAM174B, FAM227A, FAM43B, FAM89A, FAM90A1, FANK1, FAR1, FAR2, FAT2, FAT3, FAXC, FBLIM1, FBLN1, FBN1, FBXL16, FBXL2, FBXL7, FBXO39, FBXO41, FDCSP, FEZ2, FFAR4, FGD6, FGF1, FGF12, FGF13, FGF18, FGF19, FGF7, FGF9, FGFR1, FHDC1, FHIP2B, FHL5, FHOD1, FHOD3, FIBCD1, FIBIN, FJX1, FKBP10, FKBP9, FLII, FLNA, FLNC, FMNL2, FNDC1, FNDC10, FOLR1, FOSL2, FOXC1, FOXC2, FOXF2, FOXL1, FOXO6, FOXS1, FRAS1, FRMD4A, FRMD8, FRMPD1, FRZB, FSCN1, FSIP1, FSTL1, FSTL3, FUT1, FUT3, FUT4, FXYD2, FZD1, FZD10, FZD2, FZD3, FZD6, FZD7, GAB2, GABBR1, GABRG3, GALNT10, GALNT12, GALNT18, GALNT3, GALNT5, GALNT7, GALNT9, GAP43, GATA2, GATAD2A, GCNT3, GDF10, GDF11, GDPD5, GFPT2, GFRA3, GGT6, GHRHR, GIPR, GJA1, GJA3, GJB3, GJB5, GJC2, GLB1L2, GLG1, GLI1, GLI2, GLI3, GLIS2, GLIS3, GLRB, GLS, GLT8D2, GNA12, GNPDA2, GNPTAB, GNS, GOLGA7B, GOLM1, GP2, GPAT2, GPC4, GPD1L, GPM6B, GPR137B, GPR143, GPR153, GPR160, GPR161, GPR173, GPR176, GPR20, GPR27, GPR3, GPRC5B, GPRIN2, GPSM1, GPX7, GPX8, GRAMD1B, GRAMD2A, GRB10, GREM1, GRHL2, GRID1, GRID2IP, GRIK1, GRIN1, GRIN2A, GRIN2D, GRIN3B, GRIP1, GRIP2, GRM2, GRM6, GSDME, GSKIP, GSR, GSTM2, GTF2H2, GTF3C1, GUCY1A1, GUCY1B1, GUCY2C, GULP1, GXYLT2, H2AC25, H2BC26, HACD1, HAGHL, HAP1, HAS1, HCAR1, HCN4, HDAC7, HDGFL3, HECW1, HEG1, HES2, HES4, HEY1, HEYL, HHATL, HHIPL1, HHLA2, HID1, HIF1A, HIP1R, HK2, HKDC1, HNF1B, HNRNPA1L2, HOMER1, HOMER3, HOOK2, HOOK3, HOXA5, HOXB2, HOXB3, HOXB4, HOXB5, HOXB6, HOXB7, HOXB9, HOXC4, HOXC6, HOXC8, HOXD1, HR, HRH2, HS3ST1, HS6ST2, HSPA12A, HSPA2, HSPA8, HSPB2, HSPB7, HSPB8, HSPG2, HTR3A, HTRA3, HUNK, HYAL2, ICA1L, ICAM5, ICMT, IER3, IER5, IFFO2, IFNGR2, IFT140, IFT57, IGDCC4, IGF1R, IGFBP5, IGFBPL1, IGFN1, IGSF11, IHO1, IKBKB, IKBKE, IL11, IL17RA, IL17RD, IL20RA, IL23A, IL31RA, IL34, IL3RA, ILDR1, IMPDH1, INPP4A, INPP5F, INPP5J, INSYN1, INTS9, IQANK1, IQCK, IQGAP1, IQSEC2, IRAG1, ISLR, ISLR2, ISYNA1, ITGA10, ITGA11, ITGA2B, ITGA3, ITGA5, ITGA8, ITGAV, ITGB4, ITGB5, ITGB6, ITGB8, ITGBL1, ITIH5, ITM2C, ITPR1, ITPR3, IVNS1ABP, JAG2, JAKMIP3, JAM3, JCAD, JHY, JOSD1, JPH1, JPH2, JPH3, KANK2, KCNA5, KCNC4, KCND1, KCND2, KCNE4, KCNF1, KCNG1, KCNH2, KCNH3, KCNIP3, KCNJ12, KCNJ2, KCNJ6, KCNK13, KCNK15, KCNK2, KCNQ1, KCNQ3, KCNQ4, KCNS1, KCNS3, KCTD1, KCTD10, KCTD15, KCTD17, KCTD5, KDELR3, KDF1, KIAA0319L, KIAA0513, KIAA0753, KIAA1549L, KIAA1755, KIF12, KIF1A, KIF21B, KIF26B, KIF3C, KIF5C, KIFC3, KIRREL1, KIT, KITLG, KLC3, KLF5, KLF7, KLHDC8A, KLHL29, KLHL30, KLHL35, KLHL36, KLHL38, KLHL4, KLHL5, KLK11, KNDC1, KRT13, KRT14, KRT15, KRT16, KRT17, KRT19, KRT23, KRT39, KRT4, KRT5, KRT6A, KRT6B, KRT6C, KRT80, KRT81, KRT86, KSR1, KSR2, LAD1, LAMA1, LAMA5, LAMB1, LAMB3, LAMB4, LAMC2, LAMP5, LARP6, LAYN, LBH, LCA5, LCNL1, LDAF1, LDB3, LDLRAD2, LDLRAD3, LDOC1, LEFTY1, LEPROTL1, LETM2, LGALS12, LGALS3, LGALS9B, LGALS9C, LGI2, LHFPL6, LHX6, LIF, LIMA1, LIMCH1, LIMK1, LIMK2, LINGO1, LIPE, LIPH, LMCD1, LMTK1, LMTK3, LMX1B, LOC400499, LONRF2, LOX, LOXL1, LOXL4, LPAR2, LPAR3, LPCAT4, LPL, LRATD1, LRFN4, LRP10, LRP12, LRP8, LRRC10B, LRRC15, LRRC17, LRRC39, LRRC49, LRRC4B, LRRC56, LRRC66, LRRC75A, LRRC8B, LRRN2, LRRN4, LRRN4CL, LSAMP, LTBP2, LTF, LURAP1, LUZP1, LXN, LYPD6B, MACC1, MADD, MAEA, MAGEE1, MAL2, MALL, MALRD1, MAML2, MAMLD1, MAN2B1, MANBA, MANSC1, MAP3K12, MAP3K6, MAP3K7CL, MAP6, MAP7D1, MAP9, MAPK10, MAPK11, MAPK13, MAPK15, MAPK7, MAPRE1, MARCHF3, MARCKSL1, MARK1, MARK2, MARVELD1, MATCAP1, MB, MB21D2, MBOAT2, MBOAT4, MC1R, MCF2L, MCF2L2, MCTP1, MCTP2, MCU, MDFI, MDGA1, ME2, ME3, MEAK7, MECOM, MECP2, MEDAG, MEGF6, MEIS1, MEIS2, MEIS3, MELTF, MEOX1, METTL24, METTL8, METTL9, MEX3B, MFAP2, MFAP5, MFGE8, MFSD6, MFSD6L, MGAM, MGAM2, MGAT3, MGAT4A, MGAT5, MGAT5B, MGP, MICAL2, MICALL2, MINAR1, MINK1, MISP, MITF, MLANA, MLF1, MLXIP, MMEL1, MMGT1, MMP10, MMP11, MMP14, MMP16, MMP17, MMP2, MMP24, MMP28, MMP7, MN1, MNT, MNX1, MOB3B, MOXD1, MPPED2, MPRIP, MPZL1, MPZL3, MRAS, MRC2, MRTFA, MS4A10, MS4A8, MSANTD4, MSLN, MSRB3, MST1R, MSX2, MTCL1, MTMR2, MUC1, MUC12, MUC13, MUC20, MUC3A, MUC4, MUC5AC, MUC5B, MXRA7, MXRA8, MYBPC2, MYH1, MYH11, MYH13, MYH4, MYH9, MYL9, MYLIP, MYLK3, MYO1C, MYO1D, MYO3A, MYO6, MYO7B, MYOCD, MYOM3, MYOZ1, MYRFL, N4BP3, NACAD, NALF1, NALF2, NAPG, NAV3, NBEA, NBEAL2, NBPF14, NBPF19, NBPF20, NCCRP1, NCDN, NCEH1, NCK2, NCKAP5L, NCR3LG1, NCS1, NDN, NDRG4, NEBL, NECTIN4, NEDD9, NEFL, NEK11, NEO1, NES, NETO2, NEURL1B, NEXMIF, NEXN, NFATC4, NFE2L3, NHERF4, NHS, NHSL2, NIBAN1, NIBAN2, NID2, NIN, NIPAL3, NIPSNAP2, NKAIN1, NKD2, NKX2-3, NLGN1, NLGN2, NMNAT2, NOD1, NOL4L, NOS2, NOTCH1, NOVA1, NOX4, NPHP1, NPHP4, NPNT, NPTX1, NPTX2, NPTXR, NR2F2, NRARP, NRG3, NRGN, NRP1, NRP2, NRXN3, NSMAF, NSUN7, NTM, NTS, NTSR1, NUAK2, NUDT11, NUMBL, NUP50, NWD1, NXN, OBSCN, OCA2, ODAD4, OLFM4, OLR1, OOEP, OPHN1, OR51E2, ORAI2, OSBPL10, OSBPL5, OSBPL7, OSTM1, OTUD7A, OVOL1, OVOL2, OXCT1, OXTR, P3H3, PABPC4L, PABPC5, PACS1, PADI3, PAEP, PAK3, PALLD, PALM, PAM, PAPLN, PAPPA, PAQR5, PAQR8, PARM1, PAX2, PCBP3, PCDH18, PCDHA10, PCDHA11, PCDHA12, PCDHA3, PCDHA4, PCDHA6, PCDHA7, PCDHB10, PCDHB11, PCDHB12, PCDHB13, PCDHB14, PCDHB15, PCDHB16, PCDHB2, PCDHB3, PCDHB4, PCDHB5, PCDHB6, PCDHB7, PCDHB8, PCDHB9, PCDHGA11, PCDHGA12, PCDHGA4, PCDHGA5, PCDHGA6, PCDHGA7, PCDHGA8, PCDHGB1, PCLO, PCNX2, PCSK1, PCSK5, PCYOX1L, PCYT1B, PDCD4, PDE10A, PDE1C, PDE3A, PDE5A, PDGFA, PDGFB, PDGFD, PDLIM3, PDLIM4, PDLIM7, PDP1, PDPN, PDPR, PDX1, PDZD2, PDZK1IP1, PEAK1, PELI1, PF4V1, PFKFB3, PFKM, PFKP, PGAP4, PGBD5, PGF, PGGHG, PGK1, PGM2L1, PHC1, PHETA2, PHF21A, PHLDA3, PHLDB1, PI3, PIEZO1, PIK3C2B, PIK3R3, PIP4P2, PIP5K1C, PISD, PITPNM1, PIWIL4, PJA1, PKD1L1, PKDCC, PKIA, PKM, PKNOX2, PKP1, PKP3, PLA2G4F, PLAAT5, PLAC9, PLAGL1, PLAT, PLBD2, PLCB4, PLCD3, PLCE1, PLCH2, PLD2, PLD5, PLEKHB1, PLEKHB2, PLEKHD1, PLEKHG2, PLEKHG4, PLEKHG4B, PLEKHH2, PLEKHM1, PLEKHN1, PLIN3, PLN, PLPP2, PLPP5, PLPP7, PLPPR3, PLPPR4, PLXDC1, PLXDC2, PLXNA1, PLXNA3, PLXNB3, PLXND1, PMEPA1, PMP22, PNLDC1, PNMA1, PNMA8A, PODNL1, PODXL2, POF1B, POFUT4, POGLUT3, POLR3D, POPDC1, POPDC2, PORCN, POU2AF2, POU3F1, POU6F1, PPARD, PPFIA2, PPM1H, PPM1J, PPP1R13B, PPP1R14C, PPP1R36, PPP1R3D, PPP1R9A, PPP2R2C, PPP2R3A, PRAMEF8, PRDM11, PRDM16, PRDM5, PRDM6, PRELID3A, PREX2, PRKD1, PRKG1, PRKG2, PRKX, PRMT2, PRMT2IP, PRND, PROB1, PROCR, PROM1, PROM2, PRPH2, PRR15L, PRR29, PRRX1, PRRX2, PRSS12, PRSS16, PRSS21, PRSS22, PRSS23, PRSS27, PRSS35, PRTG, PSAPL1, PSCA, PSD2, PSORS1C1, PTGER3, PTGES, PTGFR, PTGFRN, PTHLH, PTK7, PTP4A3, PTPN12, PTPN14, PTPN2, PTPRE, PTPRM, PTPRQ, PTPRR, PTPRU, PTPRZ1, PTX3, PXDN, PYGM, PYGO1, QPCT, QRFPR, QSOX1, QTMAN, RAB11FIP5, RAB25, RAB27B, RAB34, RAB36, RAB3D, RAB3IP, RAB6B, RAB9A, RAB9B, RADIL, RALB, RALGPS1, RANBP17, RAP1GAP, RAP1GAP2, RAPGEF5, RARG, RASAL1, RASEF, RASGEF1A, RASGRP3, RASL12, RASSF6, RASSF8, RASSF9, RBM20, RBMS2, RCAN2, RCN3, RCOR2, REEP1, REM1, RERG, RFLNB, RFTN2, RFX2, RGS6, RHBDF1, RHBDF2, RHBDL2, RHOBTB2, RHOQ, RHOV, RIC8B, RILPL1, RIMKLA, RIMKLB, RIN1, RIN2, RIPOR1, RNASE7, RNF145, RNF227, RNF24, RNF39, ROBO2, ROR2, RPGRIP1L, RPP25, RRAD, RSPH1, RSU1, RTL6, RTL8B, RTN4RL1, RUNDC3A, RUSC2, RYR2, S100A11, S100A14, S100A2, S100A3, S100A6, S100A7, S1PR2, S1PR3, SACK1B, SACS, SAMD14, SBK3, SBNO2, SCAND3, SCARF2, SCD5, SCFD2, SCG2, SCGB2A1, SCIN, SCN3A, SCN3B, SCN5A, SCNN1B, SCRN1, SCTR, SCUBE2, SCUBE3, SDCBP2, SDK1, SDK2, SEC14L6, SEL1L3, SELENON, SEMA3A, SEMA3C, SEMA3E, SEMA3G, SEMA4C, SEMA6A, SEMA6B, SEPTIN11, SEPTIN2, SEPTIN5, SEPTIN6, SERHL2, SERPINB5, SERPINE2, SERPINH1, SEZ6L2, SFRP2, SFRP4, SFXN3, SGIP1, SGPP2, SGSM1, SH2D3A, SH2D5, SH3PXD2A, SH3PXD2B, SH3RF3, SH3TC2, SH3YL1, SHANK1, SHC3, SHISA2, SHISA9, SHISAL1, SIM1, SIM2, SIPA1L2, SKAP2, SKIL, SLC10A3, SLC12A2, SLC12A8, SLC13A2, SLC16A14, SLC16A3, SLC16A8, SLC16A9, SLC17A7, SLC18B1, SLC1A5, SLC1A7, SLC22A17, SLC24A3, SLC25A12, SLC25A24, SLC25A36, SLC25A51, SLC26A3, SLC26A9, SLC28A3, SLC2A1, SLC2A6, SLC34A2, SLC35E4, SLC35F1, SLC35F2, SLC35F3, SLC35G2, SLC36A4, SLC37A1, SLC37A3, SLC38A1, SLC39A10, SLC39A6, SLC41A1, SLC44A2, SLC45A1, SLC45A4, SLC46A2, SLC49A3, SLC49A4, SLC4A11, SLC4A3, SLC4A7, SLC52A3, SLC5A10, SLC5A4, SLC60A1, SLC66A3, SLC6A17, SLC6A3, SLC6A6, SLC6A8, SLC75A1, SLC7A1, SLC7A5, SLC8A2, SLC9A1, SLC9A2, SLC9A3, SLC9A7, SLCO1C1, SLCO3A1, SLCO4A1, SLCO5A1, SLFN13, SLIT1, SLIT2, SLIT3, SLITRK4, SLITRK5, SMARCA5, SMARCD3, SMCO2, SMIM10, SMIM10L2A, SMIM22, SMIM3, SMIM31, SMIM5, SMKR1, SMOC2, SMOX, SMTN, SNAP25, SNCAIP, SNN, SNPH, SNTB2, SNX12, SNX29, SOAT1, SOBP, SOD3, SOX11, SOX4, SOX8, SOX9, SPACA6, SPAG1, SPAG17, SPATA17, SPATA20, SPDEF, SPECC1, SPEG, SPHK1, SPINT1, SPINT2, SPIRE1, SPMIP4, SPOCD1, SPOCK1, SPP1, SPRED1, SPRED3, SPRING1, SPRY1, SPRY3, SPRY4, SPTA1, SPTB, SPTLC2, SPTSSA, SRC, SRGAP1, SRMS, SRPK3, SRPX2, SRRM3, SSBP2, SSH3, SSPN, SSTR5, ST14, ST18, STARD3NL, STARD8, STC1, STC2, STIM2, STK32A, STK32B, STK33, STK38L, STK39, STMN2, STMN3, STON1, STRA6, STUM, STX2, STX3, STX7, STXBP1, STXBP5, SUFU, SULF1, SULF2, SULT1C4, SUSD1, SUSD2, SUSD4, SUSD5, SV2A, SV2B, SVIL, SWAP70, SYCP2, SYDE1, SYNC, SYNDIG1, SYNE3, SYNGAP1, SYNGR3, SYNJ2, SYNM, SYT11, SYT13, SYT2, SYT3, SYT8, TACC1, TACR1, TACR2, TAF1C, TAFA5, TANC1, TANC2, TAX1BP3, TBC1D19, TBC1D30, TBC1D32, TBX1, TBX18, TBX2, TC2N, TCEAL3, TCEAL8, TCEAL9, TCF23, TCN1, TCP11L1, TDRD9, TEAD2, TEAD4, TEKT2, TENM4, TENT5B, TEP1, TES, TESC, TEX15, TFAP2A, TFAP2C, TFCP2L1, TFE3, TFF1, TGFA, TGFB1, TGFB1I1, TGFB2, TGFB3, TGFBR1, TGM1, THBS2, THRA, THSD7A, THSD7B, TIAM2, TIMP1, TIMP2, TIMP4, TIPE3, TLCD2, TLCD3A, TLCD5, TLE3, TLL1, TLN1, TLNRD1, TLR5, TM4SF1, TMC4, TMC5, TMC6, TMCC2, TMCC3, TMED3, TMEM102, TMEM108, TMEM119, TMEM125, TMEM128, TMEM130, TMEM132A, TMEM132B, TMEM144, TMEM156, TMEM158, TMEM163, TMEM165, TMEM171, TMEM178A, TMEM178B, TMEM184A, TMEM184B, TMEM185A, TMEM185B, TMEM200A, TMEM200B, TMEM200C, TMEM233, TMEM43, TMEM44, TMEM51, TMEM52B, TMEM59L, TMEM61, TMEM65, TMEM72, TMEM87A, TMEM87B, TMOD2, TMPRSS13, TMPRSS3, TMPRSS4, TMSB15A, TMTC1, TMTC2, TMX3, TNC, TNFAIP2, TNFAIP6, TNFRSF10C, TNFRSF21, TNFRSF25, TNFSF15, TNIK, TNNT3, TOM1L2, TOX2, TP53, TP53I11, TPBG, TPM1, TPM4, TPPP3, TPSG1, TRA2A, TRAK2, TRDMT1, TRIM36, TRIM46, TRIM47, TRIM50, TRIM6, TRIM62, TRIM63, TRIM72, TRIM73, TRIM9, TRIP10, TRPC3, TRPC4, TSHZ3, TSLIG3B, TSPAN13, TSPAN14, TSPAN15, TSPAN2, TSPAN3, TTC21A, TTC34, TTC39A, TTYH1, TTYH2, TTYH3, TUB, TUBA1A, TUBB3, TUBB6, TUSC3, TWIST1, TWIST2, TWSG1, TYRO3, TYRP1, UACA, UAP1L1, UBE2Q2, UBE2U, UCHL1, ULBP1, ULBP2, UMODL1, UNC13A, UNC5A, UNC5B, UNC5CL, UNC5D, USP35, USP44, UTRN, VANGL1, VANGL2, VASH1, VAT1L, VAV3, VAX2, VCL, VDR, VEPH1, VEZT, VGLL3, VIM, VPS37B, VSIG1, VTCN1, VWDE, WDR1, WDR86, WDR91, WFDC2, WIPF3, WNK2, WNT2B, WNT4, WNT7B, WNT9A, WSCD1, WT1, WTIP, WWC1, WWC3, WWTR1, XKR6, XXYLT1, XYLT1, YWHAH, ZBTB4, ZBTB47, ZBTB8A, ZC2HC1A, ZC3H12B, ZC3HAV1L, ZDHHC1, ZDHHC13, ZDHHC7, ZFHX2, ZFP57, ZFP90, ZFP92, ZG16B, ZKSCAN7, ZNF154, ZNF25, ZNF276, ZNF280B, ZNF287, ZNF365, ZNF436, ZNF438, ZNF439, ZNF454, ZNF467, ZNF469, ZNF518B, ZNF532, ZNF608, ZNF630, ZNF660, ZNF671, ZNF677, ZNF70, ZNF704, ZNF804A, ZNF827, ZNF835, ZNF853, ZNF860, ZPLD1, ZSWIM4, ZZEF1
Column: Table2.xlsx-Table_S2-1-Unnamed_14

Paper: PMC11649653 (part 6 of 19)
